Paper: PMC12307851
Gene lists read by software from the paper's tables and supplementary files (Rummagene). Names were converted to human gene symbols, whatever the organism studied; row order is not kept.

Column: 41598_2025_Article_11157.nxml-Table_3-Mediator_nM
Genes (8): C2, C3, C4A, C5, C9, CFB, CFH, CFI
